Paper: PMC4484465
Source: Rummagene, which extracts columns of genes from supplementary tables. Genes are given as human symbols even where the study used another organism, and not in the table's order.

Column: oncotarget-06-11407.nxml--Gene
Caption: data from 305 germline samples from females diagnosed with OV, were obtained from TCGA [**1**]  Statistically significant loci that differentiate healthy from OV cancer germlinesLoci demarked in bold were also informative for breast cancer using a similar approach. Encode and other element designations (from the UCSC browser) are as follows: 1 – Transcription factor binding site, 2 – DNaseI hypersensitivity locus, 3 – Spliced EST, 4 – H3K27Ac mark (found near active regulator elements), 5 – human mRNACEP120–SAR1BEBF1HERC4SGPP2CACNA2D1NPC1CAB39LDGKDMPPED2KRR1ERMP1POP4SMEK1MTMR11-CPOXWFDC10BSNX25NXF1APOA4RDXCEP112FUBP3CRISP1MTBPC2CD5TNKS2KAT7RBM6ANLNZNF738NUAK1TRIM37F5ICA1LGPR125CDS2KPNA2IMPG1RASA1FANCIIDELPIN2ZNF609TEKT5DCKHEATR1ARHGAP6TRIM49RNGTTELMOD2TBPOXR1ADCYAP1R1WRNSLC13A1ZNF626
Genes (57): ADCYAP1R1, ADGRA3, ANLN, APOA4, ARHGAP6, C2CD5, CAB39L, CACNA2D1, CDS2, CEP112, CEP120, CPOX, CRISP1, DCK, DGKD, EBF1, ELMOD2, ERMP1, F5, FANCI, FUBP3, HEATR1, HERC4, ICA1L, IDE, IMPG1, KAT7, KPNA2, KRR1, LPIN2, MPPED2, MTBP, MTMR11, NPC1, NUAK1, NXF1, OXR1, POP4, PPP4R3A, RASA1, RBM6, RDX, RNGTT, SAR1B, SGPP2, SLC13A1, SNX25, TBP, TEKT5, TNKS2, TRIM37, TRIM49, WFDC10B, WRN, ZNF609, ZNF626, ZNF738
